Paper: PMC6410691
Source: Rummagene, which extracts columns of genes from supplementary tables. Genes are given as human symbols even where the study used another organism, and not in the table's order.

Column: peerj-07-6557-s004.xlsx-Sheet1-Unnamed_0
Caption: method (Livak & Schmittgen, 2001). The primers employed are listed in the supplemental materials (**Table S1**)  The primer pairs of real-time qRT-PCR  Click here for additional data file
Genes (12): AMH, AR, ARHGEF9, CKAP5, CYP19A1, FGF9, FOXL2, GDF9, PTH2R, SMAD9, SOX9, WNT4

Column: peerj-07-6557-s003.xlsx-Sheet1-Unnamed_0
Caption: Annotation of the significant SEGs.Testis_ average: the average gene expression values of three testis biological replicates; Ovary_ average: the average gene expression values of three testis biological replicates; log2Fold Change: the relative expression level of genes in ovary compared to that in testis (log2 transformation); Q value: corrected P value  Click here for additional data file
Genes (9): AMH, AR, CYP19A1, FGF9, FOXL2, GDF9, SMAD9, SOX9, WNT4
